Paper: PMC8652715
Gene lists read by software from the paper's tables and supplementary files (Rummagene). Names were converted to human gene symbols, whatever the organism studied; row order is not kept.

Column: ALL-77-690-s001.xlsx-Table_S2-Table_S2_Comparison_of_nasal_and_bronchial_brushes_for_SARS-CoV-2_cell_entry_related_genes_in_matched_nasal_and_bronchial_samples; ALL-77-690-s001.xlsx-Table_S3-Table_S3_Association_of_age_on_SARS-CoV-2_related_genes_in_matched_nasal_and_bronchial_brushes; ALL-77-690-s001.xlsx-Table_S5-Unnamed_1; ALL-77-690-s001.xlsx-Table_S6-Unnamed_1; ALL-77-690-s001.xlsx-Table_S7-Table_S7_Association_of_acute_smoking_on_SARS-CoV-2_related_genes_in_bronchial_brushes_n_63; and 6 more
Caption: genetics/epigenetics using nasal and bronchial samples from nine independent cohorts (see extended methods, Table **S1**)  Table S1‐S14  Click here for additional data file
Genes (6): ACE2, NRP1, FURIN, CTSL, BSG, TMPRSS2

Column: ALL-77-690-s001.xlsx-Table_S13-Unnamed_1
Caption: genetics/epigenetics using nasal and bronchial samples from nine independent cohorts (see extended methods, Table **S1**)  Table S1‐S14  Click here for additional data file
Genes (5): FURIN, NRP1, TMPRSS2, BSG, CTSL
